Source: Rummagene, which extracts columns of genes from supplementary tables. Genes are given as human symbols even where the study used another organism, and not in the table's order.

Genes (7): CTH, PDE9A, POLE3, POLE2, ACO2, ALDH7A1, POLE
Column: spectrum.00309-24.nxml-TABLE_1-Gene

Paper: PMC11302347
